Paper: PMC8851354 (part 1 of 2)
Source: Rummagene, which extracts columns of genes from supplementary tables. Genes are given as human symbols even where the study used another organism, and not in the table's order.

Column: Table_2.xlsx-Genes_reg_by_FUS-DDIT3-Supplementary_Table_2_Genes_significantly_regulated_by_FUS-DDIT3_expression_in_HT1080_cells_adjusted_p-value_0_05_and_log2_Fold_change_1_or_-1
Caption: significantly regulated genes between HT1080 FUS-DDIT3 and HT1080 wild-type cells ( Figure 2B and **Supplementary Table 2**)  Click here for additional data file
Genes (868): ABI3 ABL1 ACAA2 ACOT2 ACP7 ACTL8 ACTN2 ADAM12 ADAM15 ADAM19 ADAM9 ADARB2 ADCYAP1R1 ADGRE1 ADGRE2 ADGRE5 ADGRL4 ADIPOR1 ADTRP AEN AGPAT2 AIFM2 AIM2 AJAP1 AKAP12 ALDH2 ALOXE3 ALPK1 AMIGO2 ANKRD28 ANPEP ANTXR1 ANXA10 ANXA3 AP1M2 AP3S1 APCDD1L APOL2 ARFGEF1 ARFIP1 ARFIP2 ARHGEF2 ARID1B ARL13B ARL14EPL ARL16 ARL4C ARL6IP1 ARLN ARMCX2 ARPC4 ARRDC1 ASB9 ASNS ASRGL1 ATAD2 ATAD3B ATF3 ATG12 ATG2A ATP10D ATP11C ATP1B1 ATP2B1 BACH1 BCAP29 BCAR1 BCL11B BCL2A1 BCL2L1 BCL6 BDH1 BDKRB2 BEX2 BHLHE40 BICC1 BMAL1 BMERB1 BNC2 BNIP3L BRAT1 BST2 BTG2 C18orf54 C1R C1S CA2 CA9 CADPS2 CAPG CASP1 CASP4 CBFB CBLB CCDC137 CCDC18 CCDC24 CCDC80 CD109 CD274 CD33 CD44 CD74 CD82 CD99L2 CDCA7 CDH11 CDH4 CELF2 CEMIP CENPE CEP20 CEP83 CFAP97 CGGBP1 CHI3L1 CHLSN CHST12 CIITA CKAP2 CLDND1 CLIC4 CLMN CLTA CLU CMBL CNTRL COG3 COL15A1 COL17A1 COL22A1 COL4A2 COL4A6 COL6A3 COMMD10 COPS2 CORO1B COX5A CPS1 CRABP2 CSF1 CSF1R CSF2RA CSGALNACT1 CSPG4 CTHRC1 CTNNAL1 CTSB CXADR CXCL8 CXXC4 CYB561 CYBRD1 CYP1A1 CYP2S1 CYP4F2 CYP4F3 CYSTM1 DALRD3 DCC DCLK1 DCLRE1A DCT DCUN1D5 DDIT3 DDR2 DDX3Y DDX60 DENND11 DESI1 DGKI DHRS11 DHRS3 DHX58 DLC1 DMKN DNAH6 DNAJB14 DNASE2 DOK4 DPPA4 DPYD DSE DUS3L DUSP14 EBI3 EBNA1BP2 EDIL3 EEIG1 EFEMP1 EFEMP2 EFNA5 EFR3B EIF5A2 ELAC2 EMC10 EML2 EMP1 ENPP1 ENTPD4 EPAS1 EPHB1 EPHX4 ETV1 EVI2A FAHD2B FAIM FAM174A FAM20C FAM222B FAM241B FAM3A FAR2 FASN FBN1 FBXL3 FBXL4 FBXO32 FBXO6 FCGRT FCRLB FER FGD6 FGF12 FGFR4 FHL2 FHOD3 FILIP1 FKBP7 FKBP9 FLNC FLOT1 FLT1 FMN2 FMNL2 FN1 FNBP1L FNDC3B FOXK1 FRMD3 FRMD6 FRMD8 FSCN1 FSTL1 FUCA2 FUS FXN FXYD5 FZD6 GABRA5 GABRA6 GABRG3 GALK2 GALNT15 GALNT16 GALNT18 GBE1 GBP1 GBP2 GCAT GCC2 GCLM GDF15 GDI1 GDPGP1 GFPT2 GIMAP2 GJB2 GLRX GLUL GNA12 GNG2 GNGT2 GPC6 GPN2 GPR87 GPRC5A GSPT2 GTF3A GUF1 H2BC21 H6PD HAPLN3 HBEGF HBP1 HCLS1 HECW2 HERPUD1 HGS HHAT HHIP HIF1A HINT2 HIP1 HIVEP2 HKDC1 HLA-DMA HLA-DMB HLA-DOA HLA-DPA1 HLA-DQB1 HLA-DRA HLA-DRB1 HLA-DRB5 HLTF HMGB3 HMGN3 HMMR HMOX2 HOOK3 HOXB4 HPS4 HSPA12A HSPA13 HSPA2 HSPB8 HTR1D HTRA1 HYAL1 HYCC1 IAH1 ICAM1 ID1 ID2 IFFO1 IFI16 IFI6 IFNGR1 IFT74 IGFBP7 IGFL3 IL1A IL1B IL24 IL2RB IL6R IL7R ILDR2 IMP3 INHBA INPP5D INPP5K INSC INSL4 INTS1 INTS5 IRAK2 IRF2BP2 IRS1 ISCU ISG20 ISOC1 ITFG1 ITGA1 ITGA10 ITGA4 ITGB1 ITGB2 ITPRID2 JAG1 JUP KAT6A KCNAB2 KCNN3 KHK KIAA1217 KIF1C KIFC3 KIT KLF12 KLF17 KLF9 KLHDC8B KLHL13 KLHL24 KLHL26 KLHL5 KNL1 KRCC1 KRT7 KRT8 KRT80 KRT81 LAMA4 LAT2 LCA5 LDLRAP1 LETM1 LHFPL2 LHX6 LIF LIMA1 LIMCH1 LIPA LIPG LMNA LMO4 LMO7 LNPEP LOXL3 LPCAT2 LPIN3 LPXN LRP12 LRRC15 LRRC20 LRRC4C LRWD1 LTBP2 LYPD1 LYPD5 MAGEC1 MAGEC2 MAOA MAP1LC3B MAP4K4 MAP7 MARCHF3 MAT1A MATCAP2 MB21D2 MBNL1 MBOAT2 MCF2L MCF2L2 MCTP1 MCTP2 MDGA2 MDK MED10 MED19 MED25 MERTK MGMT MIEN1 MITF MME MMP1 MMP2 MMP9 MOAP1 MOB3B MORC3 MPP1 MPP2 MPZL2 MPZL3 MRPL12 MRPS34 MSL1 MTMR10 MTMR14 MUC13 MYBL1 MYH15 MYLK MYO5B MYO7B MYOM3 NAMPT NAV3 NCALD NCAM1 NCBP2AS2 NCDN NCF2 NCKAP5 NCOA7 NCOR2 NDRG4 NDST1 NECTIN3 NECTIN4 NEFL NEGR1 NET1 NFRKB NHSL2 NKX2-5 NLRC5 NME7 NMI NMRAL1 NMT2 NNT NOC2L NOC4L NOTCH2 NOX4 NPAS2 NR3C1 NR4A1 NRCAM NREP NRIP1 NRIP3 NRP2 NRXN3 NSUN5 NT5C3B NT5E NTNG1 NUDC OCLN OGDHL OGFRL1 OLFML3 OPA3 OSGIN1 OXR1 P4HA1 PAEP PAGE1 PAN3 PAPPA2 PAPSS2 PAQR7 PARL PARP16 PBDC1 PCBP4 PCDHGA12 PCK2 PCOLCE PCOLCE2 PDGFC PDGFRB PDLIM1 PDLIM3 PDRG1 PDS5A PDZD2 PEAK1 PELI2 PFDN1 PFDN6 PFKFB2 PFN1 PHF11 PHGDH PHLDA1 PHLDB2 PIAS4 PIERCE1 PITPNC1 PLCH1 PLD1 PLEK2 PLEKHA7 PLK2 PLOD2 PLPPR2 PLS1 PLXNA1 PLXNA4 PMEL PMEPA1 PNMA2 POC1B POLR3H PPA2 PPIL4 PPM1H PPP1R9A PPP3CA PPP5C PRDM1 PRICKLE3 PRIMPOL PSAT1 PTER PTK7 PTP4A1 PTPN12 PTPN14 PTPRE PTPRR PTPRS PTS PXK QKI QPRT QSOX1 RAB27A RAB27B RAB28 RAB2A RAD50 RAD51 RAET1E RASA1 RASSF3 RB1 RBM26 RBMS1 RBMS3 REEP6 RESF1 RFPL4A RFX8 RGS14 RGS2 RGS4 RHBDD1 RHBDF2 RIGI RILPL2 RIN2 RINL RIPK4 RITA1 RNASE1 RNF43 ROBO1 RPGRIP1L RPH3AL RPL22L1 RPS19BP1 RPS4Y1 RRS1 RTL1 RTL8C RTN1 RUNX2 S100A11 S100A3 SAGE1 SAMD10 SAMD3 SAP130 SCAMP1 SCARB2 SCCPDH SCG5 SCYL1 SDC1 SDF2L1 SDHAF4 SEC23A SEMA3B SEMA5A SEMA6A SENP7 SEPTIN6 SERPINB2 SERPINB8 SERPIND1 SERPINE1 SESN2 SFN SH2D2A SH2D4B SH3PXD2A SH3RF1 SH3RF3 SHC4 SHROOM2 SIGMAR1 SIRT6 SIX4 SKIL SLC14A1 SLC1A3 SLC20A1 SLC22A15 SLC25A19 SLC25A25 SLC25A37 SLC25A39 SLC25A4 SLC25A40 SLC25A45 SLC26A4 SLC26A6 SLC35B2 SLC35F6 SLC38A1 SLC39A10 SLC39A8 SLC44A1 SLC4A7 SLC67A1 SLC6A1 SLC7A8 SMAD1 SMAD3 SMAD5 SMIM14 SMPDL3B SNAI2 SNRNP25 SNX10 SNX11 SNX16 SNX7 SNX9 SORBS2 SOX7 SPIRE1 SPOCK1 SPP1 SPRR2D SPRY4 SPTBN5 SQSTM1 SRGN SSH3 ST3GAL6 ST8SIA1 STARD13 STEAP3 STK17B STK38L STRIP2 STX1A STXBP2 SUSD1 SYNGR2 SYT14 SYTL2 SYTL3 SYTL5 TACC2 TAP2 TBC1D2 TBC1D23 TBCB TBL1XR1 TCEAL1 TCF7L2 TCN2 TCTN1 TDO2 TENM2 TEX29 TFAP2C TGFBR2 TGM2 THBS1 THBS2 THEMIS2 THPO TIAM1 TIMM44 TMC6 TMCO4 TMED5 TMEM132B TMEM150C TMEM156 TMEM200A TMEM216 TMEM25 TMEM255B TMEM41B TMEM42 TMEM53 TMEM64 TMEM68 TMEM92 TMEM98 TMSB4X TMT1B TMX3 TMX4 TNC TNFRSF11B TNFRSF19 TNFRSF25 TNFRSF9 TNFSF15 TNFSF8 TNNT1 TNS3 TOLLIP TP53I11 TP53I3 TPO TRABD TRABD2A TRAM1 TRIB2 TRIM22 TRIM59 TRIML2 TRIQK TRMT11 TRMT61A TRPM2 TRPS1 TSC22D1 TSC22D3 TSEN54 TSHZ3 TSPAN1 TSPAN5 TUBB2A TUBB4A TUBE1 TUSC2 TUT7 UAP1 UBE2D4 UBR3 UBXN2A UCN2 UGGT2 UNC13D UNC5B USP2 USP39 USP9Y USPL1 UTP18 VANGL2 VAT1 VAT1L VCAN VCX3A VCX3B VDR VEGFA VEPH1 VIRMA VSTM1 WDR18 WDR24 WFDC3 WHRN WNK4 WNT5A WSCD1 WWC3 XRN2 YDJC YIF1A ZBTB38 ZC3H3 ZDHHC13 ZEB1 ZEB2 ZFP36L1 ZGRF1 ZMIZ1 ZNF132 ZNF22 ZNF318 ZNF341 ZNF346 ZNF385B ZNF404 ZNF44 ZNF516 ZNF521 ZNF558 ZNF560 ZNF583 ZNF587B ZNF595 ZNF600 ZNF618 ZNF620 ZNF786 ZNF827 ZNF880 ZNF93 ZNHIT2 ZSCAN12

Column: Table_6.xlsx-STAT3-bound_genes_GM12878-Supplementary_Table_6_STAT3-bound_unique_genes_in_GM12878_cells
Caption: at least two out of the three evaluated cell types ( Figure 3C and **Supplementary Table 6**)  Click here for additional data file
Genes (1765): AAMP AASDH ABCB1 ABCC11 ABCC6 ABCD2 ABHD12 ABHD16B ABLIM1 ABR ABTB2 ACOT7 ACOT9 ACOXL ACP5 ACSF3 ACSL4 ACSL6 ACTA1 ACTB ACTR3 ACTR6 ACYP2 ADAM12 ADAM15 ADAM19 ADAMTSL4 ADAP1 ADARB1 ADCY2 ADGRE3 ADGRE5 ADGRG5 ADGRV1 ADNP ADO ADORA2B ADRM1 ADTRP AFF1 AGBL3 AGO2 AGPAT3 AGPAT5 AGRN AHI1 AHR AHRR AICDA AIM2 AIP AKAP13 AKAP7 AKIRIN2 AKNA ALDH16A1 ALDH1B1 ALG10B ALKBH2 ALKBH3 ALOX5AP ALPK2 AMN1 ANG ANK1 ANK2 ANK3 ANKRD11 ANKRD13A ANKRD28 ANKRD33B ANKRD46 ANKRD55 ANKS1B ANO8 ANXA11 ANXA2R ANXA3 ANXA6 AP1G1 AP1S3 AP3D1 AP3S2 APBB1 APBB1IP APOL2 APOL6 ARAP1 ARFGAP3 ARHGAP17 ARHGAP18 ARHGAP22 ARHGAP24 ARHGAP25 ARHGAP26 ARHGAP42 ARHGEF18 ARHGEF28 ARHGEF3 ARHGEF4 ARID1A ARID1B ARID3A ARID5B ARK2C ARL14 ARL6IP5 ARMC7 ARMC9 ARSB ASB2 ASB4 ASB7 ASCC1 ASGR2 ASPH ATF3 ATF7IP ATF7IP2 ATG10 ATG4C ATG5 ATL2 ATOX1 ATP10B ATP1A1 ATP2B1 ATP2B4 ATP2C1 ATP5MF-PTCD1 ATP6V0C ATP6V1C2 ATP6V1H ATP8B1 ATP8B2 ATP9B ATXN1 ATXN10 ATXN1L ATXN7L1 AUH AURKAIP1 AUTS2 AXDND1 AZIN2 B3GALNT1 B3GNT2 B4GALNT4 B4GALT5 B4GALT6 BACH1 BACH2 BAG4 BAK1 BANK1 BANP BARD1 BATF BATF3 BBS10 BCAR3 BCAS1 BCAS4 BCAT1 BCL11A BCL2 BCL2A1 BCL2L10 BCL2L14 BCL3 BCL6 BCL9L BEND4 BET1 BFSP2 BHLHA15 BHLHE40 BICD1 BIN1 BIRC3 BLK BMP5 BMPR1A BMS1 BORCS6 BPGM BRD8 BRIP1 BRIX1 BRMS1L BTAF1 BTC BTD BTG2 BTLA BTRC BUB1 BUB3 BZW1 C11orf71 C12orf42 C12orf76 C1RL C7orf33 CA8 CAB39L CABLES1 CACNA1A CACNA2D4 CACNB2 CADM1 CALCOCO2 CAMK2D CAMKMT CAPS2 CARD10 CARM1 CASC3 CASP8 CATSPER3 CATSPERG CBFA2T3 CBLB CBX6 CCDC126 CCDC32 CCDC34 CCDC39 CCDC69 CCDC71L CCDC80 CCDC88A CCDC88C CCL1 CCL22 CCL3 CCNL1 CCR6 CCR7 CCR9 CCSER1 CD164 CD180 CD226 CD34 CD37 CD5 CD55 CD58 CD69 CD70 CD83 CDC123 CDC42SE2 CDCA7L CDH1 CDH13 CDK14 CDK2AP1 CDK6 CDKAL1 CDR2 CDRT15 CDV3 CELF2 CENPM CENPT CENPU CEP162 CEP72 CEP97 CERS6 CFAP161 CFAP20DC CFAP221 CFAP251 CFAP263 CFAP299 CFAP54 CFLAR CGGBP1 CHD1 CHD7 CHEK2 CHGB CHI3L2 CHL1 CHN2 CHRAC1 CHST10 CHST11 CHST15 CHST7 CIAO2A CIITA CLDN12 CLDN14 CLDN18 CLDN23 CLEC16A CLEC17A CLEC1A CLEC2D CLEC7A CLIC5 CLINT1 CLIP2 CLN3 CLNK CLNS1A CMIP CMKLR1 CMTM6 CMTM7 CNBD2 CNIH3 CNOT2 CNTNAP4 COA1 COA8 COBLL1 COG6 COL12A1 COL8A1 COLEC10 COLGALT2 COLQ COMMD1 COMMD10 COP1 COPS4 COQ2 COQ8A CORIN CORO1A CPD CPLANE1 CPS1 CPSF6 CRADD CRB2 CREB3L2 CREB5 CREM CRIPT CSK CSMD3 CSNK1G1 CSTF2T CTH CTIF CTLA4 CTNNA3 CTSC CTSZ CTU1 CUL3 CUX1 CWC22 CWC25 CXCL11 CXCL13 CXCL17 CXCR3 CXCR4 CXXC5 CXorf49B CYB5R4 CYBA CYP7B1 CYRIB CYTH3 CYTIP DAAM1 DAD1 DAP DAPP1 DAZL DBI DCC DCLRE1C DCP1A DCP2 DDIT4 DDX47 DDX6 DEF6 DEGS1 DENND1A DENND3 DEPP1 DFFA DGKB DGLUCY DHRS2 DHRSX DHTKD1 DHX8 DIAPH1 DIPK1A DIPK2A DLEC1 DLGAP1 DMD DMGDH DMRT1 DNAH17 DNAH7 DNAI2 DNAJA2 DNAJB1 DNAJB12 DNAJC12 DNAJC18 DNAJC27 DNAJC5B DNAJC8 DNASE1L3 DNM3 DNMBP DNMT3A DOCK10 DOCK2 DOK5 DPP4 DPP9 DRAM1 DRC10 DSCAML1 DST DTHD1 DTNA DTNB DTX1 DTX3L DUSP10 DUSP16 DUSP2 DUSP22 DUSP4 DUSP5 DYM DYNC1I1 DYRK1B E2F7 E2F8 EBF1 ECHDC3 EDC4 EDN1 EEA1 EEF1A1 EEIG2 EFHC1 EFNA5 EFR3A EGLN3 EGR2 EHD1 EHMT1 EIF1AD EIF2AK3 EIF2B4 EIF3H EIF3M EIF4G3 EIF5 EIPR1 ELAVL3 ELK3 ELL2 ELL3 ELOVL5 EMCN EMP3 ENC1 ENPP6 ENTPD1 EPAS1 EPC1 EPG5 EPHB1 EPRS1 EPS15 EPS15L1 EPSTI1 EPYC ERCC1 ERCC6L2 ERP44 ERVK3-1 ESF1 ESR1 ESRRG ESYT1 ETFBKMT ETS1 ETV6 EXOC6 EXPH5 EYS EZH1 F13A1 F2R F8 FADD FAM107B FAM111B FAM117A FAM13B FAM156B FAM161A FAM187B FAM204A FAM3C FAM81A FAM9C FANCA FANCE FANCF FANCM FARP2 FASLG FAXC FBXO24 FBXO33 FBXW10B FBXW11 FCER2 FCHSD2 FCRL4 FFAR2 FGD6 FGF11 FGF12 FGFR1OP2 FGGY FGR FHIT FLRT3 FLT1 FMNL1 FNBP1 FNDC3A FNDC3B FNIP2 FOXJ1 FOXK2 FOXN3 FOXO1 FOXO3 FOXP1 FRA10AC1 FRMD4A FRMD4B FRMPD2 FURIN FXYD5 FYN G6PC3 GAB1 GABBR2 GALE GALNT1 GALNT10 GALNT2 GAREM2 GARNL3 GATA3 GATAD2B GBE1 GBP2 GC GCLC GCNT1 GCSAM GDA GFI1 GFOD1 GGPS1 GIMAP2 GIPR GLDC GLDN GLI3 GLT1D1 GMPR GNA12 GNA13 GNAQ GNAS GNG7 GOLGA5 GOLGA8M GOLGB1 GOLT1B GOPC GPATCH2 GPATCH2L GPCPD1 GPM6A GPR132 GPR137 GPR137B GPR141 GPR149 GPR15 GPR155 GPR174 GPR25 GPR55 GPR88 GRAMD1A GRAMD2A GRAP2 GRHPR GRIN2A GRIN2B GRIN2D GRM7 GRM8 GRN GRPR GSDMD GTF2E2 GTF2I GTF3C6 GTSF1L GUCY2F GUSB H1-2 H2AC15 H2BC13 H2BC18 H2BC4 H3-5 H4C12 H4C4 HAVCR1 HBE1 HBP1 HCAR1 HCN1 HCN2 HCRTR1 HDAC4 HDAC9 HDHD3 HEATR1 HECTD1 HECTD4 HECW1 HECW2 HELLS HERC3 HERC6 HES1 HHAT HHEX HHLA2 HIF1AN HIPK2 HIVEP1 HIVEP2 HIVEP3 HJV HLX HMCES HMOX1 HNRNPA3 HNRNPD HNRNPLL HOOK2 HPGD HSD17B4 HSP90B1 HTR2A HTRA2 HTT HVCN1 ICAM1 ICOS IDO2 IER5 IFI44L IFNA2 IGF1R IGF2R IGFL1 IGLL5 IKZF1 IKZF2 IKZF3 IL10 IL10RA IL12RB2 IL16 IL17F IL17REL IL19 IL1R1 IL1R2 IL20RA IL23R IL2RA IL2RB IL32 IL36R IL4I1 IL5 ILDR1 ILF3 ILRUN ING2 INHBA INO80C INPP4A INPP5A INPP5D INPP5F INSIG1 INSIG2 INSR INTS10 INTS12 INTS7 INTU IPCEF1 IPO4 IPO7 IQCH IQGAP1 IQGAP2 IRAG2 IRF1 IRF2 IRF2BPL IRF4 IRF5 IRF9 ISCU ISG15 ISG20 ISX ITGA1 ITGAL ITIH6 ITPR1 ITPR2 JAK3 JAKMIP1 JAML JARID2 JCHAIN JUN KANSL3 KCNJ3 KCNK1 KCNK16 KCNN4 KCNQ5 KCNS1 KCNS2 KDM2A KDM2B KDM4C KIAA1217 KIF13B KIF6 KLF2 KLF6 KLF7 KLF9 KLHDC10 KLHDC7B KLHL6 KPNA1 KPNA6 KREMEN1 KRI1 KRR1 KSR1 L3MBTL4 LAMA2 LAMB4 LAMC1 LAMP3 LAPTM5 LARGE1 LCORL LDHA LGSN LHFPL2 LHX2 LIMA1 LIME1 LIMS1 LIMS3 LINS1 LIX1 LMNA LMO7 LNPEP LNX1 LOC112694756 LOC389831 LOC400499 LPIN1 LPP LRP12 LRP4 LRP5 LRP6 LRRC4C LRRC61 LRRC8B LRRK2 LSP1 LY75 LYL1 LYLDT1 LYN LZTFL1 M1AP MACF1 MACROD2 MAGED4 MAK16 MALT1 MAML1 MAML2 MAN2A1 MAP1LC3B2 MAP2K5 MAP3K10 MAP3K4 MAP3K7 MAP3K8 MAP4K4 MAPK1 MAPK1IP1L MAPK8 MAPKAP1 MAPKAPK2 MARCKS MARK3 MARS1 MARVELD3 MB21D2 MBD2 MBL2 MBNL1 MBOAT1 MBOAT2 MCPH1 MCTP1 MCTP2 MDC1 MDFIC MDGA2 ME3 MEAK7 MED15 MED16 MED20 MED26 MEF2A MEF2C METTL16 METTL25B METTL9 MFAP1 MFAP5 MFGE8 MGAT5 MICAL3 MIDEAS MIIP MINDY4 MIPEP MIS18BP1 MLANA MLEC MLLT1 MLLT10 MMP20 MMP7 MNDA MOB1A MOB3A MOGAT3 MON1B MOXD1 MPEG1 MRPL36 MRPS24 MRPS30 MRPS31 MS4A1 MS4A4A MSC MSH3 MSI2 MTA3 MTDH MTERF4 MTHFD2 MTMR12 MTSS1 MUC1 MUSK MVP MXD4 MYBL2 MYCBP2 MYEOV MYH9 MYLIP MYO1D MYO1E MYO1G MYO5A MYO9A MYO9B MYOCOS MYOF MYOM1 MYPN NAB1 NABP1 NADK NAMPT NANOGP8 NAT10 NAV3 NBAS NCALD NCK1 NCOA2 NCOA6 NCOR2 NCR2 NDUFS7 NECTIN1 NEDD4L NEDD9 NEGR1 NEK10 NEK6 NEK7 NELL2 NEMF NET1 NEU4 NEURL3 NF2 NFATC1 NFIC NFKB1 NFKBIZ NFX1 NHLRC3 NIBAN3 NID1 NIPAL1 NLGN4X NLK NLRC5 NLRP3 NLRP6 NME1 NME7 NME8 NMT2 NOL11 NOL12 NOL8 NOPCHAP1 NPAS4 NPFFR2 NPIPB6 NPIPB8 NR3C1 NRG4 NRP2 NRSN1 NSA2 NSMAF NSMCE2 NSUN6 NT5C1A NTRK2 NUAK2 NUCB2 NUDT13 NUDT8 NUF2 NUFIP1 NUMB NUP210 NUP214 NUP98 NXPE3 OAS1 OAT ODF1 OGDH OGT OPCML OPN3 OR2T2 OR2T27 OR2V1 OR4F5 OSBPL3 OSCP1 OTUD5 OXCT1 P2RX7 P2RY1 P2RY10 P2RY8 PACS1 PAFAH1B1 PALM2AKAP2 PAN3 PAOX PARD3 PARP1 PARP15 PARP9 PARVB PATJ PAWR PBDC1 PDCD1LG2 PDCD6IP PDCD7 PDE1C PDE3B PDE4B PDE8B PDHX PDLIM1 PDZK1 PEAK3 PEX2 PFDN4 PFKM PFN1 PGCKA1 PGGT1B PHGDH PHLDA1 PIEZO2 PIGL PIGO PIGR PIGX PIK3C3 PIK3CG PIK3R1 PIK3R2 PIK3R4 PIK3R5 PIK3R6 PIKFYVE PIP4K2A PITPNB PITPNC1 PJA2 PKD1L1 PKNOX1 PLAAT2 PLCG1 PLCG2 PLCL2 PLEC PLEK PLEKHA2 PLEKHA7 PLEKHG1 PLEKHJ1 PLGRKT PLK1 PLK3 PLS3 PLXDC2 PLXNC1 PMAIP1 PMF1 PNO1 PNOC PNRC1 POC5 POFUT3 POLD4 POLG POLI POLK POLR1A POLR2H POLR3B POLRMT POU2F2 POU2F3 PPA2 PPAN-P2RY11 PPARGC1A PPCDC PPDPFL PPEF1 PPP1R12B PPP1R16B PPP1R2 PPP2R5C PPP3CC PPP6R1 PPTC7 PRAG1 PRCC PRCD PRCP PRDM1 PRDM10 PRDM9 PREP PREX1 PRF1 PRKAR1A PRKCB PRKCE PRKCH PRKCI PRKDC PRLR PRMT2IP PRMT6 PRPF19 PRPSAP2 PRSS2 PSAP PSMA6 PSMB3 PSMB4 PSMC2 PSMD14 PSMD8 PSMD9 PTAFR PTCH1 PTDSS1 PTDSS2 PTEN PTGER4 PTGIS PTGR3 PTH1R PTMA PTP4A1 PTP4A2 PTPA PTPN1 PTPN2 PTPN3 PTPRC PTPRCAP PTPRE PTPRG PTPRM PTPRO PTTG1IP2 PUDP PUM1 PXDNL QKI QPCT QPCTL R3HCC1L RAB11A RAB11FIP1 RAB1B RAB2A RAB30 RAB31 RAB3GAP2 RAB43 RAB9A RABEP1 RABEP2 RACGAP1 RAD23B RAD51B RAD52 RAD54B RAF1 RAG1 RALB RALGAPA1 RALGAPA2 RALGPS1 RALYL RAP1A RAP2A RAPGEF1 RARA RASA3 RASA4B RASGRP3 RASSF10 RASSF6 RB1 RBKS RBL1 RBM20 RBM26 RBM33 RBM44 RBM47 RBPJ RCOR1 REELD1 REG3G RELT RERE REV3L RFFL RFTN1 RFX2 RFX3 RFX7 RGS1 RGS12 RGS13 RGS14 RGS17 RGS20 RGS6 RGS9 RGSL1 RHEX RHOBTB3 RHOH RHOU RIC8B RIN1 RIN3 RIPOR2 RLF RMI2 RNASE10 RNF111 RNF122 RNF144A RNF144B RNF145 RNF149 RNF152 RNF157 RNF19A RNF213 RNGTT ROBO1 RORA RPL27 RPL3 RPL38 RPN1 RPRD1B RPS19BP1 RPS6KA2 RPS7 RPS9 RPTOR RREB1 RRM1 RRM2 RSBN1 RSPO2 RTL3 RTTN RUBCN RUNX1 RWDD4 RXRA RYBP RYR1 S1PR2 SACK1D SAMD12 SAMD15 SAMD4A SAMSN1 SATB2 SAXO1 SAXO6 SBF2 SCAF11 SCAMP4 SCAPER SCARA5 SCARB1 SCARB2 SCFD2 SCGB1C1 SCIMP SCNN1B SCRG1 SCUBE2 SCYL3 SEC14L1 SEC23A SEC61B SELENOS SELPLG SEMA4B SEMA4D SEPHS2 SEPTIN10 SEPTIN2 SEPTIN6 SEPTIN9 SERINC5 SERPINB6 SERPINI1 SERTAD2 SETBP1 SF3A3 SFMBT1 SFMBT2 SFT2D3 SGK1 SGMS1 SH3BP2 SH3BP5 SH3KBP1 SHANK2 SHC4 SHISA9 SHROOM3 SIAH1 SIGLEC8 SIK3 SIM1 SIN3A SIPA1L1 SIPA1L3 SIRPD SIRT6 SKAP1 SLAIN1 SLAMF1 SLAMF7 SLC10A2 SLC12A3 SLC13A1 SLC14A2 SLC17A2 SLC17A7 SLC1A1 SLC24A4 SLC25A10 SLC25A19 SLC25A44 SLC25A46 SLC25A52 SLC28A1 SLC29A3 SLC2A3 SLC2A5 SLC33A1 SLC35D4 SLC35F3 SLC35F5 SLC35F6 SLC37A1 SLC37A2 SLC38A1 SLC39A10 SLC39A13 SLC41A2 SLC43A3 SLC44A2 SLC47A1 SLC7A7 SLC9A7 SLC9A8 SLCO3A1 SLCO5A1 SLU7 SLX4IP SMAD3 SMAD6 SMAP1 SMAP2 SMARCA2 SMARCD2 SMARCE1 SMC3 SMC6 SMG1 SMG6 SMG9 SMIM12 SMIM14 SMIM3 SMLR1 SMNDC1 SMURF2 SNAI2 SNAI3 SND1 SNN SNRPB SNRPE SNX10 SNX25 SNX29 SNX30 SNX5 SNX9 SOCS3 SOD1 SORCS1 SORL1 SOX4 SP100 SP4 SPARC SPATA13 SPATA2L SPATA3 SPCS3 SPDYA SPG11 SPHK2 SPHKAP SPIN4 SPINK2 SPMIP6 SPN SPOCK3 SPPL3 SPRED2 SPRYD7 SPTAN1 SPTBN1 SREBF2 SRGAP2B SRGAP2C SSBP3 SSH2 SSPN SSUH2 ST3GAL1 ST3GAL2 ST6GAL1 ST6GALNAC3 ST6GALNAC4 ST8SIA4 ST8SIA6 STAM STAP1 STARD13 STAT1 STAT2 STAT3 STAT5B STEAP1B STIM2 STK17A STK17B STK24 STK25 STK35 STK38L STK4 STMN2 STT3B STX11 STX7 STX8 SUB1 SULF1 SULF2 SUN1 SUSD1 SUSD4 SV2C SVIL SVOP SYCE2 SYCP2L SYK SYNE1 SYNE2 SYNE3 SYPL1 SYS1 SYT1 SYT2 SYT7 SYTL3 TACC1 TACSTD2 TAF11 TAF1B TAGAP TANK TAOK3 TARBP1 TARS2 TASOR TATDN2 TBC1D1 TBC1D22A TBC1D5 TBC1D7-LOC100130357 TBC1D9 TBL1X TBL1XR1 TBPL1 TCEANC TCERG1 TCF4 TCF7 TCF7L2 TCTN1 TDRD7 TENM1 TENT4A TENT4B TENT5C TEP1 TERB2 TET2 TEX14 TEX44 TEX9 TFB1M TFEB THADA THBS1 THEMIS2 THSD7A TIAM1 TIAM2 TICRR TIFA TIMMDC1 TINF2 TIPARP TIPE1 TJP2 TK2 TLE4 TLR1 TLR10 TM9SF2 TMCC2 TMED7-TICAM2 TMEFF2 TMEM100 TMEM106B TMEM114 TMEM121 TMEM123 TMEM126B TMEM131 TMEM131L TMEM140 TMEM154 TMEM156 TMEM163 TMEM184B TMEM200C TMEM230 TMEM243 TMEM26 TMEM268 TMEM40 TMEM41A TMEM63C TMSB4X TMTC1 TMTC2 TNFAIP1 TNFRSF13C TNFRSF8 TNFSF10 TNFSF13B TNFSF4 TNIK TNIP2 TNKS TOM1 TOMM20 TOPBP1 TOX2 TOX4 TP73 TPD52 TRAF1 TRAF3 TRAFD1 TRANK1 TREH TREM1 TRERF1 TRIB1 TRIM24 TRIM69 TRIP12 TRIP4 TRMT1 TRMT61B TRPA1 TRPS1 TSACC TSC22D3 TSHZ2 TSNAXIP1 TSPAN14 TSPAN18 TSPAN5 TSSC4 TSTD2 TTC39C TTC7A TTC9 TTF2 TUT1 TVP23A TXNL4A UBA5 UBAC2 UBALD2 UBASH3A UBC UBE2E1 UBE2G1 UBE2H UBE2L3 UBE2L6 UBE2QL1 UBE3A UBR5 UBXN2A UGT8 UIMC1 ULK4 UNC5C UPF2 UPP1 UQCC6 USP20 USP25 USP3 USP32 USP36 USP4 USP48 USP53 USP7 USP9X USPL1 UST VANGL2 VASH1 VAV3 VCX3A VDAC1 VGLL4 VIRMA VMP1 VOPP1 VPS13B VPS25 VPS51 VPS72 VTA1 VTI1A VWA5A VWC2 WDFY2 WDFY4 WDPCP WDR74 WDR91 WFDC3 WIPI2 WNK1 WNT16 WNT2B WNT5B WRAP73 WWC3 WWOX WWTR1 XKRX XPNPEP1 XYLT1 YAE1 YWHAQ YWHAZ ZBED5 ZBTB11 ZBTB17 ZBTB32 ZBTB38 ZBTB4 ZBTB41 ZBTB7B ZC3H12C ZC3H15 ZCCHC7 ZCRB1 ZCWPW1 ZCWPW2 ZDHHC14 ZDHHC17 ZDHHC9 ZEB1 ZFAND6 ZFP36 ZFP36L1 ZFP36L2 ZFP64 ZFPM2 ZFYVE26 ZMAT3 ZMYM2 ZMYND8 ZNF175 ZNF217 ZNF250 ZNF267 ZNF280D ZNF3 ZNF318 ZNF350 ZNF365 ZNF416 ZNF420 ZNF460 ZNF462 ZNF473 ZNF497 ZNF500 ZNF580 ZNF608 ZNF609 ZNF648 ZNF703 ZNF764 ZNF785 ZNF791 ZNF805 ZNF92 ZNG1B ZNRF2 ZNRF3 ZPBP2 ZPLD1 ZSCAN20
